Source: Rummagene, which extracts columns of genes from supplementary tables. Genes are given as human symbols even where the study used another organism, and not in the table's order.

Genes (10): ATP5PF, F10, F11, F12, F2, F3, F5, F7, F8, F9
Column: sensors-26-00930.nxml-Table_3-Function; sensors-26-00930.nxml-Table_4-Function

Paper: PMC12899589
